Paper: PMC12400356
Source: Rummagene, which extracts columns of genes from supplementary tables. Genes are given as human symbols even where the study used another organism, and not in the table's order.

Column: JDI-16-1610.nxml-Table_1-Gene
Genes (12): GAPDH, GPX4, IGF2BP1, IGF2BP2, IGF2BP3, METTL3, SLC7A11, YTHDC1, YTHDC2, YTHDF1, YTHDF2, YTHDF3
